Paper: PMC12389619
Gene lists read by software from the paper's tables and supplementary files (Rummagene). Names were converted to human gene symbols, whatever the organism studied; row order is not kept.

Column: pharmaceuticals-18-01206.nxml-Table_4-Gene_Symbol
Genes (12): AKT1 CASR CYP19A1 IRAK4 CDK2 MEN1 EGFR ABCC1 CYP17A1 ERBB2 PTK2B TERT
